Paper: PMC12286665
Source: Rummagene, which extracts columns of genes from supplementary tables. Genes are given as human symbols even where the study used another organism, and not in the table's order.

Column: 1186113.f2.xlsx-Sheet1-Supplementary_Table_2_The_list_of_antibodies
Genes (6): ACSL4, STAT1, PECAM1, SLC3A2, GAPDH, RELA
